Gene lists read by software from the paper's tables and supplementary files (Rummagene). Names were converted to human gene symbols, whatever the organism studied; row order is not kept.

Genes (2257): NUDT8, ACKR3, RGS22, H1-2, TFCP2L1, ACTL7A, SLC30A8, CRLF1, ECE1, KCNIP3, MTARC2, PGM1, ACKR2, STX3, MYOZ1, PPP1R1B, IFITM2, HVCN1, CASKIN2, FAT4, PAICS, SLITRK2, H4C4, RMDN1, CCDC160, S1PR1, DLL4, CFAP418, SPX, NRARP, PDGFC, DENND6B, ERCC3, AGBL5, PLEKHA7, LRRC23, PAMR1, KCNK17, KLC2, TMEM168, PRTFDC1, GYPC, SNTB1, ITPKB, FOXE3, CFAP90, GASK1A, NOM1, NADK2, SMO, IQSEC3, CCDC157, UXS1, TENT5B, EPS8L2, DEPDC5, TP63, LILRB5, TBL1X, SLC7A10, MIGA2, NHERF1, OLAH, CEP85L, ZCCHC14, CXCL14, KANK1, FLVCR2, GDPD1, LCT, PANK2, HSD17B6, CPQ, PLA2G15, TECR, ELP2, ZFP36L2, HOGA1, KISS1, MYO10, NFIA, TP53I13, TMLHE, MKLN1, SGSH, REST, POU3F3, HADHA, SLC12A4, TMPRSS3, TXNRD3, BOD1L1, DYNLRB2, BRD4, TCF12, EMILIN1, TRIM3, SGCD, IDH2, LRRC3C, GSDMC, NQO2, A4GALT, ZFP37, ACSM4, TIFAB, EIF3F, ZNF239, SKA2, UBASH3A, FABP5, EPHX1, NPRL2, ENHO, YAP1, SARDH, ADGRA3, TSHZ1, ANG, TIMP3, WWTR1, NUDT7, TTC39A, MLC1, TMEM177, PCSK5, ASCL3, PSAT1, HMG20B, RDH10, PCDHGA4, BMP7, WDR5B, SLC25A1, DEMA1, GLT8D2, SULT1C4, MMD2, BCL2, TMEM100, SALL2, TBC1D14, DCAF12, RGS9, H2BC4, LRRC18, ANKRD13D, MERTK, BRD2, SNORC, BTN3A2, IRF2, WEE2, GHRHR, CCDC92, TRMT9B, BCL10, IL17D, DNALI1, GRB7, SH3BP2, UBXN7, SHC1, LYPD5, NANOS1, ZNF395, NOTCH2NLR, ZNF229, ARHGEF6, CNN3, IL2RG, CLU, WFIKKN2, PLSCR4, ACO1, PICK1, NOG, XDH, SCO2, FGFR3, SELENON, TLCD1, SLC38A3, EVC, KAT2B, C3orf70, CACNA1H, TMC1, B4GALNT1, RPS6KL1, RBM17, NOTCH2NLB, FAM246A, HMGN5, C2orf72, TGIF1, ROPN1L, FSTL1, MED29, PCGF3, POU3F4, TNFSF13, FAM216A, MID1, CDK2AP1, WNT7B, ITPRIPL2, SMIM18, TRPV2, MELTF, WDFY2, CACHD1, ST3GAL6, CDH4, FER1L6, ANP32E, PSG2, SAT1, CDR2, RGMA, A2ML1, NOTCH1, FAM120A, TMEM240, ARHGEF11, TIMM22, INTS14, BDH2, HEPACAM, RTP4, EHHADH, PTGES3L, PGP, ITPR2, CPT1A, RAB34, GLIS3, TMEM92, SGPL1, FAM181B, CTSO, GPR37L1, ASAH1, RLBP1, NOTCH2, SLC25A33, TGFB2, NLGN3, MAPK8IP3, ANKRD7, ZNF619, TBC1D10A, ALS2, HSPA14, HTR3A, HPD, ENDOU, STXBP4, MED13, MICAL2, ZNF561, PKHD1, CST3, H3C11, RAB7B, SFRP2, NR0B1, CMTR2, SLCO1C1, ACAD8, IL1R1, ADRA1A, RIC1, LY6G5C, MT1F, OR7D2, CACNA1I, NPAS3, PLEKHG2, CFLAR, INSC, NHSL1, GLDC, HAL, TBX5, WASHC2A, PRXL2A, PDCD2L, CDK2, CADM1, MOB1A, RNF135, DIPK1C, ZNF385A, AUNIP, TMEM184B, AHCYL1, HEPH, CD72, SPACA1, DPP4, CD38, TPP2, PDE6D, CARMIL1, LRAT, POFUT1, PRKG1, NFX1, ATF7, NCF2, CYB5R3, ADI1, GNL3, SEC61G, KRT84, RNF217, RBP1, HEATR5A, GOLM2, TRIM5, DGKQ, ZNF100, BEST2, STK32B, TNNT1, EVC2, BTG2, RGS20, TNFAIP3, MRPS15, ZNG1B, FGFR1, ARHGEF26, EGFR, CDCP1, TMBIM1, ZNF22, FAXDC2, SERP1, NPPC, METRNL, NME5, PTTG1IP, PLCD1, HCN3, LHFPL1, AQP2, AQP4, NFATC1, TCF7L2, DDIT4L, TMEM176B, CPT2, ALKBH3, MBTPS1, CFDP1, SLC6A1, SLC35F3, GLI2, ANKRD39, FICD, AQP12B, PTP4A3, ERBIN, ZMYM1, DDR2, ZBTB10, ETDC, UNC93B1, CSTB, USH1C, PPP1R3G, SLC6A7, PON3, ATP1B4, SLC13A5, IL17RD, RRAGD, TPP1, APOL3, TNFSF12, ITPRIP, TMEM209, MED15, RASA2, SALL3, ZFYVE28, C1R, GAK, GDPD2, FOXRED2, LRSAM1, ZHX3, NPFFR1, FYN, SLC2A11, CRTAP, ELOVL2, KAT6A, PRMT3, DIAPH3, ACSS3, CYSTM1, RPS20, PHKA1, CD79B, INO80D, TDO2, PMS1, MMP19, GLUD1, ZNF724, GRPEL1, PLPP3, MAOA, CYP39A1, PARP12, HSPB8, LRRCC1, SLC24A1, MYCL, EFEMP1, BTN3A1, ZNF335, MFSD11, KCNJ10, MED1, SNX33, MT3, JAG1, CCDC80, SPEM2, CALML3, ERICH1, CIB1, CTIF, ABHD4, SYNJ2BP-COX16, KRTAP16-1, ROM1, RNASE3, EMX2, KIAA1671, ANKFN1, CD59, SGCE, TPPP2, MSN, PAQR8, CABLES2, POP1, SIRAL1, APCDD1, ALG10B, TSLP, ZNF492, S100A16, CBR3, SCARB1, ETFBKMT, ANAPC4, LGALS3, PRELP, SNTB2, ATP6V0E1, GM2A, TNFRSF10C, INPPL1, P2RY1, KDM1B, GNA12, F2R, ADCYAP1R1, LYPLAL1, H2BC18, TLCD5, PCDHGB4, SUSD4, RNASEK, LMLN, ORAI3, AURKA, CTDSP1, ZNF572, CHCHD1, GNG12, RFX2, ATP1B2, TGFBR3, PHYHD1, MEGF10, CDC14A, SLC14A1, ERMAP, SEMA3C, TCEA1, LY6G6C, YBX1, SDS, SLC71A2, LRRC58, ERCC4, MGAM2, RUBCNL, ATP13A4, LYN, GASK1B, DBX2, AHNAK, ATF7IP, COX6C, LDLRAD3, THAP2, ITGA11, CLDN23, PFKFB2, TAS2R8, RIMBP3B, APOLD1, RFX8, SH2D1A, BHMT2, FAT1, HPSE2, TNFAIP6, RGS9BP, SLC16A11, SFRP5, ABCA7, HOATZ, TPD52L1, FAM227B, HOXB3, BCL7C, SKAP1, IGSF1, MDP1, RRAS, HES1, FOXO1, BORCS8, COPZ2, SLC1A2, C9orf72, NT5C1A, TECTA, FGF11, ORAI2, SOD3, METRN, SUGP1, SLIRP, NDP, AIFM3, KREMEN1, ARMH4, ZDHHC2, ZNF426, EMID1, KDM5A, DPH6, APBB3, TACC2, RAMP1, CHST9, RUMY2, SLC30A1, ABHD17C, PHF19, H4C2, ADPGK, NINJ1, TUBB3, RUBCN, WASF2, KLF1, CXCL16, CBFB, FMO2, PIGQ, RHOQ, VPS37B, RIDA, SMAD4, TACR3, WSCD1, TEX30, CEND1, CRB1, TMT1A, ARHGAP36, CCN1, VIPR2, ZBP1, RAD51AP1, BATF3, CTF1, GTF3C6, PTCH1, FGF5, ARHGAP19, PATL2, CDC73, MFSD8, TIGD6, H2AC16, LPAR4, SPPL2A, IFITM3, SMOX, RASSF8, SCD, TAP1, NDUFS5, SLC5A12, NEBL, POLR3GL, SOCS4, C1orf198, GNA14, NALF2, TRIM56, GARIN4, SLC25A48, H3C12, SUCLG2, NFE2, SEPTIN2, AFP, RO60, GSC2, ZNF676, PHGDH, PDP2, ABHD3, CAPG, SLC7A11, SLC29A3, RABGGTA, RAB20, STON2, SLC44A3, RAPGEF3, HS3ST3B1, AHCYL2, ARHGEF19, AK3, COA8, ACSM5, STOX1, CDC42EP4, PLXNB1, C8orf44-SGK3, FKBP14, LOXL1, TEX261, GDF7, SLC2A6, SLC18B1, ACSM1, USP4, HCFC2, EIF4E1B, PRF1, ZNF99, UNG, WIF1, VWA3B, BHLHE23, FNBP1L, TEAD2, ALG13, ATP5IF1, CDC14B, PGGT1B, HCN2, MN1, GALNT10, KLHL3, PLIN4, DOCK1, FBXW9, SSR3, IFNAR2-IL10RB, CYP8B1, PLGRKT, PRSS35, RFC4, BAG3, LGALS8, DISP2, IL6ST, CRB2, FRS2, TGIF2, ERC2, VWA7, ME3, ITGAV, CHST14, NTSR2, SLAMF7, TOR1AIP1, KDM3B, CDH20, SNRPA, ARHGAP31, THAP9, ZNF678, PYGM, ADD3, AKR1C3, CCRL2, SOX15, SLC7A4, ZNF160, PSPH, THOC5, SCML1, RHOC, FEM1C, RAVER2, FKBP10, HNF4G, EPB41L1, RIPPLY2, BRSK2, FTL, AXIN2, THSD1, MRPS31, SYF2, TMEM39A, CGAS, CAPN2, C16orf96, GJA1, BLM, RSPO2, IGFBP7, ANXA5, LAMB2, IL6R, FCGRT, IL4R, ATP5MG, RREB1, MUC1, RNF169, GMNN, APOBEC3F, GDF15, ACOX2, H2BC6, ABCA1, WASHC4, CSF1, PAK2, HES5, SESN3, SLC2A4, WBP1L, TBC1D7, FAM167A, PNKD, PIN4, NAT1, PLPP4, POU2AF3, RBMS2, ENDOV, SPR, MAP3K2, GSDMD, MYD88, DBX1, MT2A, CSPG5, PPIC, ARAP1, PRDM5, FZD9, IGDCC4, APPL2, VEGFA, METTL8, PLEKHF2, FBXO30, CFI, ACSS1, PCBD2, LBP, TECTB, SCAMP2, BEND3, NFIB, GSTCD, ADH5, CTDSP2, GPD2, MT1H, ZNF98, RCBTB2, SPESP1, IL17RB, SASH1, FKBP3, ALDH1A1, ASIC5, FREM2, RRAS2, ZNF114, APLN, MRPL21, GMDS, OR56B4, MSI2, TTLL12, NDUFAF7, ZNRF4, MTMR10, ZNF480, LAMA1, TNIK, FAM135B, ZNF558, SLC39A12, STK26, TRIP6, PSMB8, TBC1D8, NKX1-2, DNAH8, MICB, WWC1, OR2B8, TTPA, PEX11A, RHOJ, GEM, ERLIN2, MEIS2, SOWAHC, HORMAD2, MTNR1B, TMBIM6, SYPL2, DYNC2I2, AMBN, BEND5, HORMAD1, GPRC5D, MARVELD1, MCCC2, AFF1, FZD2, MTHFD1L, LRP10, RNF223, NAV1, PARD3B, NID1, EPS8L3, FGF18, ZNG1E, EFEMP2, SANBR, HMGN2, ACAP2, CPNE3, LEPROT, SMAD5, HSD17B13, SMURF2, FARP1, GABRG1, CEACAM3, PPP1R3D, OR10S1, PDZD7, H3C13, OR2C1, MSRB3, HGF, SERPING1, C1QTNF3, ANGPTL4, BATF2, TIPARP, ETFA, ACOX1, HS3ST3A1, COL22A1, CD302, TWF1, ZFHX4, BTN2A2, GORASP1, ITGB5, AMOT, VAMP5, DCLK2, C1orf54, AEBP1, SEMA6C, ABCC9, PHTF2, SCRN2, CELF6, WDR88, RGR, MND1, TENT5A, ACACB, PNPLA5, PXDC1, SCARA3, FOXJ1, AACS, FZD4, PGCKA1, CETN3, SERAC1, SYT2, CCDC97, DTNA, EYA2, ASPDH, IFI35, TP53INP1, AGK, SLC3A2, CLDN4, TRPS1, VEGFC, FES, MCL1, ARR3, MFSD1, ZNFX1, PRRC1, TM2D1, GRAMD2B, SARS2, LRIG1, ELK3, GLI3, FGF2, CXCL2, APOE, PON2, COG1, CAT, LTBP3, SH2D4A, RELL1, ZNF844, CYP4F11, ZNF501, IQCK, CCNB1IP1, HMX1, FBXO8, KRCC1, PIGA, NYAP1, GPATCH4, RENBP, NEMP1, REEP2, ASPH, PRDM8, TMEM51, FOXRED1, SIGLEC6, SEMA4B, VPS26C, MICU1, GNG5, SFT2D2, MED13L, ZNF302, GPC5, PLTP, LACTB2, RIT1, SLC38A4, CTSH, EPB42, DHTKD1, NQO1, ADGRV1, PTGER2, NECAP2, STK17B, PRDX6, ICE1, PLEKHD1, OSGEPL1, ZNF625, TLE3, EHD4, SLC9B1, RHBDD1, AGT, YEATS2, MTSS2, APLNR, PCYT1A, ASRGL1, EIF4EBP2, VIM, NCBP2, RAB37, AGO1, RNF112, NFE2L2, NSL1, EMC2, SURF1, SS18, SFXN5, TNFRSF1A, SMIM30, DYRK3, SERPINB1, DIO2, MBOAT2, PHF12, SGCG, NOTCH2NLA, SYNM, NTRK2, MAP3K19, ALDH2, CALR, JAM2, TRIB1, SYNDIG1L, WHR1, RPL3L, LRRC3B, GRAMD1C, PRDM16, PCDHGA9, VSIG1, KLRF1, ACSBG1, VPS53, MSX2, ZNF780B, OSBPL2, SYNJ2BP, MAP3K5, PCYT1B, MMP14, ABCC5, LRP1, PELI2, MAP4K2, MCM3, TMEM243, DCXR, GALNT9, NFYC, IL6, ZNF268, TMEM132A, FGFBP2, MAOB, LIMD1, ABCC11, RELA, LSM14A, NAA25, SYCE3, TOB1, KCNN3, PARP6, PLEKHG1, RBL2, IFI30, SYDE1, PRRX2, TRIM31, ENTREP1, TBPL2, ADA2, SLC47A1, PLXNA3, PBLD, LGALS12, ZNF578, TTYH1, EPHB4, ETNK2, YPEL3, FANCM, BCAR3, SLC25A20, FAM171B, B3GNT4, ELN, GGT7, GTPBP3, YBX2, HSPB7, LFNG, MGLL, CGRRF1, NUP93, CLEC2L, SP3, CENPS-CORT, MOB3A, HDGFL1, BDP1, CCDC121, EPS8, COQ10A, YIPF6, TOR1AIP2, SLC25A18, PLCB3, PHC3, FXYD1, KCNJ14, LCA5, MORC2, DLC1, MSRB2, ALDH1L1, ACOT13, CTBS, PPARA, DDR1, ZYX, SLC38A12, CHST11, SMIM8, ANGPT1, PAPLN, ZBTB20, TTC23, SELENBP1, INTU, NEFH, TRIM4, CFAP47, MR1, NCAN, PPARGC1B, TULP3, PARP10, RUNX3, CABLES1, ADRB2, SELENOK, IRAG1, DAG1, GSTM5, ELP4, PRMT2IP, KLF15, LIX1, ZBTB8B, TLR4, EIF4G3, C12orf71, SOWAHA, ALDOC, MSI1, SIRT5, ENTREP2, TMEM266, KCTD21, GON7, SLC44A2, FZD8, GDF11, PLD2, NUP43, CHPF2, GK, INHBB, SLC7A2, PLEKHB1, PDLIM5, HDAC1, CES1, SYTL4, PIGV, LPP, LRRC14B, KLHL6, SEC11C, CDKN2B, NAP1L4, SKA1, PPP1R3C, DPY19L3, GJC1, LHFPL5, SRI, TANGO2, DOK1, TEX15, DOCK9, DDAH2, PIPOX, CRY1, HMGA2, HPS5, TMEM94, ZNF805, GUCY2C, SLC26A7, PTGDS, CERS1, FAM110D, ACADS, CHSY1, YPEL4, CDHR1, POFUT3, LIMD2, CHIC2, TLL1, DCLRE1B, CYP7A1, PTAR1, TUBA1C, SEMA4A, MSANTD3-TMEFF1, PHOSPHO1, ASAP3, SLC2A10, PSD4, PXN, CSGALNACT1, LIF, TMEM63C, ZBTB26, KCNK4, OR2M4, LRRC3, NCOA3, H2AC11, PTGES3L-AARSD1, ARHGAP6, MPND, ZC3H3, CRYL1, EGFLAM, GLRX3, CLDN10, ZNF440, FNDC7, SMAD9, RNLS, ELK4, KRT12, WNT3A, SP110, PDLIM4, TMEM176A, SAXO1, IDNK, GPC4, PLXDC1, CAMTA1, FMC1, S100A13, NEK7, CAPNS2, DAP, RILP, TESMIN, STOM, NFATC2, PRR11, DENND2A, WFDC12, TMEM47, GPM6B, FAM89B, TNPO1, PCK2, DDX46, CYP2J2, RNF114, CALCRL, FBXO36, GNA13, ITGA7, ENTPD1, ASXL2, GFY, ALDH7A1, NACC2, RBM12B, PLIN3, PCDHGB7, SLC2A4RG, TIGIT, SLC1A3, IL11, PABPC3, RAB28, COMMD1, TRAPPC14, FYCO1, TEAD3, SCTR, CYP11A1, GPSM2, RANBP3L, EFNB1, IDH1, RASSF10, TENT4A, DCHS2, PRELID3B, CREM, POGLUT3, COXFA4L3, HFE, PANO1, AP4B1, PAFAH2, THBS4, ABCD3, PHF3, FZD1, NOTCH2NLC, ARSL, TGDS, FAM107A, KHDRBS3, TMEM223, DHRS3, PLIN2, ACP3, CYB5D1, NFAM1, ANGPTL1, TMCO4, PVALB, PCDHB6, CDC42EP2, ITGA3, HSD17B8, PLA2G3, HLA-DQA1, DDAH1, ASF1A, CCDC8, ABCB7, TNNT2, MINDY2, HHATL, C19orf85, ADGRG1, OLFM2, CHDH, ATP5MF-PTCD1, SPON1, ZFAND6, CRAT, MPV17L, AEN, CLEC3A, H2AC20, SLC7A7, STAG1, STYX, TRIOBP, BMP2K, FGFRL1, TRMT1, RFX4, HMBOX1, YES1, ACTA1, CHRDL2, PCBD1, PI4K2B, FABP6, COTL1, ARAF, TSKU, AJUBA, SALL1, LTBP1, EPHA2, PRPF38A, PGBD1, GAS2L1, PRKAB2, ACTMAP, ZNF175, AUTS2, VGLL4, MAVS, RIN2, CDKN2AIP, RPE65, CPNE9, SAMD9L, YLPM1, MLEC, SPRED1, GPRC5B, ALDH3B1, ZC3HAV1, RBM7, BCAN, CRABP2, RHPN2, CHRNB1, WFS1, VCAN, ZNF766, MMS22L, SLC1A4, DOCK7, HKDC1, TAB2, GRIN2C, GATM, EPHX2, MFAP3L, GCDH, OTX1, TRPV6, NPBWR2, RELL2, DIPK1B, DNAJC3, LRMDA, CXCR4, SRGAP1, H1-5, POU3F2, SMARCA4, MAP3K4, ENO1, RGS13, BTBD17, HEY2, TPCN1, PTPMT1, DMGDH, BLACAT1, ZNF217, U2SURP, AHSG, ARHGAP5, ID4, TMPRSS5, ZNF730, ANO6, ADIRF, TEAD1, SIPA1, SEC14L2, ID3, RP2, PRKD2, RAP1B, FBXO2, EMX1, EHD2, MT1G, OPHN1, ELAPOR1, DCHS1, PDPN, CTPS2, BBS2, RPL22L1, GPR84, OTOS, HSDL2, USP53, ZBTB7A, ZNF703, NECAB3, EFCAB14, AKR7A2, FSTL4, BRS3, QKI, ITGB8, FIBIN, CFAP20DC, TTC3, CTDSPL, ZNF813, OXTR, ENKUR, GAREM2, F3, CSRP1, PCDHGC3, MTMR3, MT1A, PCDHB4, ZNF728, RERG, KRTAP5-2, PRP4K, PLEKHO2, FAM9C, GCNT1, SSC5D, HADHB, NFATC4, NECTIN2, CYP4V2, GOLT1A, ALDH9A1, TMSB15A, SP1, SORBS3, KATNA1, FAH, MSANTD4, SLC38A7, ETNPPL, ACVR1, ZNF423, ITGB7, KLHL36, ACKR1, CPZ, SDC2, SECISBP2, DDTL, CCDC9B, NR2E1, RBM43, PEX2, OPLAH, MSX1, OSMR, DNAJC5B, ZCCHC2, MTCL1, ARHGEF40, RNF138, USP43, ALDH6A1, PRKCA, SEC61A1, APOL6, SLC15A2, NT5E, LRRC8A, HACL1, PTP4A1, STON1-GTF2A1L, UNC119B, PITPNC1, PBX3, TRIP10, UEVLD, NAALADL2, ARPIN, LPCAT4, GSTM2, GPR61, SLC29A1, ERBB2, LRP4, CD109, LGSN, CDC26, UBAC2, LYPD1, GFUS, DRC10, TAGLN2, RAPGEF4, OST4, ZFP3, XPNPEP3, B9D2, CRTAC1, STAC2, PCDHGA3, C14orf93, LONRF3, AMER1, FCN1, SPEGNB, LMAN2L, CATSPERD, CCDC136, CHST3, SMIM20, MTAP, HSPB2, CMTM6, DERA, EYA1, BMPR1A, DMC1, TTC24, SWAP70, PRX, APOO, ENTREP3, NAV3, ZNF182, EXOC3L1, PHKG2, CHPT1, SCNN1A, RMND1, CYP4X1, TCTN3, ARSF, AK4, GINM1, FADS2, SNTA1, ADGRD1, ZBTB43, LPAR3, TSPAN31, UTS2B, CPE, PREX2, ZNF208, NES, OTULIN, APOBEC3A, SDC3, PINX1, TDG, CLBA1, DTX1, TXNIP, SOX21, SPATA6, MECR, IL33, RAB30, ZFP36L1, MYOM1, ZNF354C, ASB4, TMEM123, NEK6, SLC41A1, TOP1MT, DDIT4, ALKBH6, ITGB4, SERPINE2, ZNF516, P4HA1, LARP7, CNTFR, NEFM, TXLNG, CTPS1, MEFV, B2M, MED12, NKAIN4, SZRD1, LRRC38, HIPK1, TJP1, AMZ2, N4BP3, LTBR, OR14A2, MFGE8, FKTN, FOS, CLEC11A, CALCOCO2, SLC25A30, ZNF660, ASZ1, TRIM8, ADARB2, SLC6A11, SUOX, FBXL7, ZHX2, AKR1C8, DHRS13, MT1X, ECSCR, SLC2A12, CD81, MT1E, ZNF680, MALSU1, CASP3, FKRP, WLS, TP53, ARID1A, SLC16A9, SREBF1, S100B, TRIL, PEX12, CCDC83, ZMIZ1, COL12A1, PC, IQCB1, GLYATL1, PSD2, FABP7, XRN2, HSD17B14, PBXIP1, METTL24, PARP4, GPR143, GFRA1, CTXND1, BAALC, PLP2, CNTNAP3B, PNP, TMEM164, PRSS36, LIFR, ZNF8, MRPL22, NPY4R, SOHLH1, DDX59, PYGO1, RIMBP3C, RNF123, DDX60, DMRTA1, FERD3L, NPIPA8, KCTD15, CHRDL1, PSPC1, PCDHB1, C16orf89, PRODH, MT1M, SAPCD2, PSMA6, PRKAG2, NTN1, ANOS1, SKIC3, ABTB1, LST1, C19orf18, ZFAND3, EVL, RAB8A, TREML1, CNMD, ALPP, SPDYE10, RFTN2, MREG, TLR3, FADS6, CD48, STAT3, RNF43, BIVM-ERCC5, RGN, PDZK1IP1, UGDH, DSC2, RXRG, NT5M, EFNA4, LIMS1, PRKD3, AXL, DPEP2, RAB31, ABHD15, PLAU, PHKG1, GPAM, TSC1, MASP1, RAB29, PNLIPRP3, RARRES2, LOC102723971, FBXO4, RFXAP, KRT79, IL10, HNRNPDL, SOX6, CCDC192, SHFL, ZMYND11, KCNC3, GPA33, HNRNPA1L3, SOX2, NARF, GLUL, PXMP4, MRO, ZNF275, SDC4, TFAP2C, DHX32, PHF10, NSMCE2, EXOSC9, TET1, STK33, HESX1, EPHA8, PIGF, SOX9, PDLIM3, APOC1, NOX4, KCNA10, RAB13, GNAT1, PHF21B, ACBD7, SQOR, MDFIC, TUG1, MIMS2, INO80C, CSPG4, KCNN4, CECR2, TNS3, RNF182, COX5A, ALDH4A1, NKAIN3, ZDHHC6, DTNB, USP35, PLIN5, SLC25A53, MOXD1, ITM2C, TSLIG2, RAP1GAP, CYBRD1, RAI14, SPRY1, ADCY8, KLHL17, VAMP1, RPN2, ZNF318, FGFR2, BCL2L11, NARS2, OR2T33, DNAAF3, PRRX1, PARD3, ANTXR2, P2RX6, ABCD1, NCKAP5, GPR75, ACER2, RGCC, ERAP2, ANTXR1, SLC43A3, DRAM1, SORCS2, ELOVL5, ZNRF3, XPO5, CYP7B1, TLE1, HECW1, SYCE1, LOXHD1, H2AZ2, TMEM220, PTN, ATP1A2, SUPT20HL1, IFI27L2, ZNF169, SCGB3A1, SH3TC1, EGLN3, GPT2, TATDN1, SPSB4, MMP17, PRDX1, SSPN, ABHD5, MYORG, OR6M1, FSD1, NXT2, SP2, ARMCX5-GPRASP2, DNAJB7, LGR4, CYP4A11, RAD54B, TTC38, TP53BP2, BTBD7, KIAA1958, OAF, IFNA6, DBI, CC2D2B, FGL1, CMA1, CD40, OVOL2, FNDC3B, SHISAL2A, DTX3L, DRC11L, DDO, ARMS2, B3GLCT, NWD1, DECR1, OBP2A, VANGL2, COL1A1, CCDC102B, CAMKMT, CARHSP1, HMGN4, H4C3, OGFRL1, TSPAN12, SLC6A4, C4orf50, THUMPD2, CA12, TTLL10, PGF, PCDHGA2, HLA-B, ARSD, HDAC3, PADI2, PCDHB7, EMP1, RPUSD1, ENTPD2, SSR1, GJB2, CSN1S1, BMPR1B, U2AF1L4, NMI, CCDC50, NGLY1, TNMD, ZNF107, IFFO1, TCF7L1, NANS, MYH15, AQP6, HTRA1, PCDHGA6, MEX3A, C8orf48, MGST1, ASCL1, VEGFB, UACA, CTSZ, TUBB2B, SCN1B, FNDC3A, TMEM170A, ARHGAP42, RBIS, FRAS1, IMPDH1, TDRD1, BCAM, PSMB9, POLDIP3, PRCP, LAP3, SLC4A4, MSTN, MCC, POR, PIK3C2A, RPS6KA2, ADORA2B, ANKRD45, LRP5, HPR, SNRPA1, PNRC1, INMT, ZNF24, MRPL34, PLA2G5, GBP3, SPARC, RBM38, ROBO1, SGK3, DHX29, EDNRB, DHRS11, TRAF6, GOLIM4, HEYL, KLHL26, PLIN1, HSD17B2, TNFRSF11B, GALE, IKZF2, SPACA9, EZR, HMGCL, VSIR, GJB6, MYH13, PNMA3, KLF4, GLRX, PPP2R5A, PCDHGB1, SIX5, RIMKLB, JSRP1, HIBADH, PPP1R18, CENPK, SPATS2, HAP1, B3GNT7, ZNF695, MXI1, PEA15, MAPKAPK3, WEE1, OR8D4, CD69, SMIM22, FAM181A, HLA-DRB1, NHLRC2, MMP28, CASP7, FOXK2, CAND2, PAX6, TRIM47, LRRC52, OR1L3, CABP1, ZC3H12C, OR2T12, MISP3, FGD6, PAAF1, SOX5, OR2M2, FERMT2, PRTG, WRN, SIGIRR, ATG16L1, IGFBP1, LHFPL2, MADCAM1, TST, DTHD1, SCP2, PCLO, KCNE5, SS18L2, LGALS13, SERTAD1, WNT6, H2AC21, ZNF710, BEST4, FMO5, SYNGR4, TSC22D4, OR2AJ1, MBNL3, POLR1A, HERC5, CFAP300, NUDT18, GPR31, MGST3, ZNF677, EML3, PPIH, LMOD1, POU6F2, CACNA2D2, LIX1L, P2RY2, ZNF462, DCUN1D2, PMP2, CGNL1, GPX8, STMP1, NCOA5, MTM1, FBLN1, MRPL32, ZNF557, TSPAN6, SETSIP, NDRG2, S100A1, GRIPAP1, PLA2G4E, FGFBP3, HLA-A, CCDC163, TASOR2, MGME1, PCDHGB5, ENAH, LHX2, LDHD, FKBP7, VAV2, MAGIX, GOLGA8N, POU2F1, NXN, CLMB, H2BC21, CCND1, ZNF222, GXYLT1, IRAK4, VSIG2, IMPA2, ARMCX4, CHST7, TRIM46, ZNF624, TUBB8B, FOLR1, BBOX1, AASS, UBE2H, ZFX, CNOT6, AGTRAP, CIMAP3, CEBPA, NUDT17, GPX7, LAPTM4A, CNNM1, H3C8, SLC9A9, BCKDHB, PTPRZ1, ZC3H11D, SLC30A10, METTL14, MAP3K12, ADHFE1, CRYGA, ORAI1, IL17REL, ANK3, NEDD4, PDCD2, ZNF879, NAGA, AKAP3, MPHOSPH8, HERPUD2, INSYN2A, PTPN14, ECI2, WNK2, PRKAG3, SLPI, NXPE2, PDK4, BNIP2, C9orf43, PCDHGB6, FAM120C, MRAS, OTUD3, POU4F1, OGT, KIF5C, GLP1R, ACAA2, NKG7, ZBTB37, RHOBTB3, PALLD, COL19A1, FKBP9, SNX5, IGHMBP2, MRPS14, SH3GLB1, CDC25A, GPR137B, SLC27A1, DARS1, NPC2, TNFRSF10D, ADPRH, SPHK2, DNASE2, F11, NPL, PCDHGA5, ZBTB42, ITGA6, TTC13, EFCAB10, POLR2J, GOLM1, FGD4, CDKN2C, FADS1, PLOD2, RNF157
Column: 41398_2024_3139_MOESM2_ESM.xlsx-S6-Supplementary_Table_S6; 41398_2024_3139_MOESM2_ESM.xlsx-S16-Unnamed_6

Genes (251): SPON1, PARD3B, GATM, EFEMP2, FYCO1, CDC42EP4, PCDHGC3, DBI, MMP28, ALDH7A1, OAF, GRAMD2B, MYORG, IGFBP7, PDLIM5, LAMB2, PAQR8, PLXNB1, IMPA2, CLU, PFKFB2, FAM120C, RNF135, FKBP10, SIX5, ITM2C, AGT, POFUT3, APOBEC3F, FADS2, MTMR3, TMEM47, F3, PEX11A, SLC7A11, MCCC2, RFX4, MMD2, TMEM176A, BBOX1, SPX, AQP4, PHGDH, RAPGEF3, PCDHGB7, GNG12, MICAL2, YES1, ENAH, IL17RD, RHOBTB3, PTTG1IP, SULT1C4, EZR, FERMT2, BMP7, YAP1, SOX2, ERBB2, ITGB4, GJA1, ACSS1, CYP2J2, ZBTB37, ABHD4, RAB29, TMEM176B, ID4, CSRP1, AHCYL1, SDC4, PLTP, DDIT4, COPZ2, TTYH1, TP53INP1, DDR1, INPPL1, FAM167A, PMP2, CHPT1, S100A1, TULP3, FGFR3, MYO10, FAM107A, GLI3, MLC1, PSAT1, VIM, PHYHD1, SOX9, GCDH, KLF15, SLC14A1, RAB34, TLR4, GPR143, ALDH4A1, ACSS3, STON2, CDH20, ETNPPL, LFNG, MASP1, FADS1, ZFHX4, RGS9, SLC7A2, METRN, CPT1A, GOLIM4, MT3, SLC39A12, EPHX1, ALDH6A1, GASK1B, VPS53, HEPACAM, ATP1A2, IL33, HES1, GNG5, ITGB8, SLC2A10, ATP13A4, SOD3, VANGL2, WWTR1, SLC25A20, PLPP3, GPT2, CDC14A, EDNRB, LRP4, PEA15, ADGRG1, PLIN1, SLC18B1, ENTREP1, LRRC8A, NPFFR1, ARHGAP19, SLC41A1, KLC2, BCKDHB, GPC4, GPR37L1, GNA12, LRP10, LTBP1, TRIL, DOCK1, RREB1, PLCD1, ZNRF3, PLEKHA7, PCBD2, CST3, PRCP, RAMP1, UNG, BMPR1B, TPCN1, SMOX, MYOM1, ACACB, ACO1, FBXO8, IL17D, NCAN, KCNJ10, ABCA1, AEBP1, SNTA1, HEATR5A, HEPH, HFE, SLC44A2, BNIP2, GLI2, PTN, OTX1, TMEM94, KCNN3, AHNAK, LAMA1, PCLO, PLD2, DHTKD1, NTSR2, IQCK, IGDCC4, FGFRL1, ACSBG1, S100A16, NHSL1, PPARA, SALL3, EVC2, TP53BP2, ADGRA3, NOTCH2, TMEM170A, GAREM2, EMID1, LRIG1, SLC12A4, RHOC, TTPA, ERLIN2, SGPL1, TRIP6, IRAG1, ANGPTL1, FGF11, LIX1, NKAIN3, FIBIN, EGLN3, BDH2, ITPKB, STOM, PRDM16, NHERF1, ENTPD2, ARHGEF26, LGALS3, GRIN2C, PON2, ZFP36L1, CDKN2C, PBXIP1, ACAA2, FSD1, SOX21, MGST1, AXL, ANTXR1, ADD3, RIN2, UXS1, APOE, AMOT, SEPTIN2, HSD17B14, INHBB, SMO, TMPRSS5, TMBIM1, PCYT1A
Column: 41398_2024_3139_MOESM2_ESM.xlsx-S6-Unnamed_7

Genes (249): EZR, SLC39A12, ATP13A4, SOX2, ACAA2, ARHGAP19, CLU, SGPL1, ARHGEF26, BNIP2, MLC1, AGT, MICAL2, PSAT1, NCAN, CPT1A, PTTG1IP, MYORG, RFX4, GCDH, GRAMD2B, LFNG, EPHX1, ADGRA3, HFE, PCDHGB7, LTBP1, PMP2, LRP10, SMO, CSRP1, GJA1, MGST1, INPPL1, PLD2, FAM107A, CST3, F3, FAM120C, PEA15, RIN2, VPS53, SLC44A2, ZNRF3, UXS1, KCNJ10, FAM167A, LIX1, MT3, PARD3B, IL33, TMEM94, SLC18B1, GRIN2C, TLR4, DOCK1, GLI2, ATP1A2, MYOM1, VIM, FGF11, MTMR3, SLC25A20, ABCA1, RHOBTB3, NHSL1, SLC12A4, ANTXR1, SPON1, SPX, YES1, RREB1, TMEM176A, SLC7A11, TRIP6, FSD1, CDC14A, PPARA, COPZ2, TMEM170A, APOBEC3F, HEPACAM, PAQR8, ERLIN2, IGFBP7, FADS1, GPC4, NTSR2, SOX9, MMP28, FBXO8, SNTA1, CHPT1, APOE, LRIG1, WWTR1, ALDH4A1, ADGRG1, S100A16, SMOX, RAMP1, ZBTB37, PDLIM5, SLC41A1, ID4, STON2, PFKFB2, FGFR3, LAMA1, CDH20, IRAG1, LRP4, SOX21, MYO10, ZFHX4, PRDM16, DBI, SLC7A2, AMOT, TRIL, OTX1, ITPKB, AXL, HEPH, KLF15, MCCC2, UNG, SIX5, RHOC, PTN, IQCK, ZFP36L1, ACO1, PCLO, GASK1B, TTPA, GOLIM4, ACSS1, STOM, GLI3, HSD17B14, ACSS3, GATM, ETNPPL, BMP7, TTYH1, ITGB4, IL17RD, ADD3, DDIT4, BCKDHB, FIBIN, ACSBG1, KLC2, PLTP, GPT2, IMPA2, PEX11A, S100A1, SLC14A1, NPFFR1, PLCD1, RNF135, PCDHGC3, AHNAK, ITGB8, ALDH7A1, EDNRB, FGFRL1, ABHD4, AEBP1, AHCYL1, HES1, VANGL2, PBXIP1, FADS2, PLXNB1, EMID1, ITM2C, ALDH6A1, KCNN3, PLEKHA7, ENAH, GPR37L1, PHGDH, ENTPD2, TMBIM1, PCBD2, GNA12, TULP3, HEATR5A, SOD3, SALL3, EFEMP2, SLC2A10, INHBB, ANGPTL1, PHYHD1, GNG12, PLPP3, SDC4, RAB29, GNG5, ACACB, CDKN2C, BMPR1B, PRCP, POFUT3, PCYT1A, TMEM47, ERBB2, TP53BP2, FYCO1, METRN, FKBP10, PLIN1, LRRC8A, BDH2, LGALS3, TMPRSS5, CDC42EP4, OAF, TMEM176B, RAPGEF3, RAB34, IGDCC4, BBOX1, DDR1, IL17D, SEPTIN2, FERMT2, NHERF1, GPR143, MMD2, NOTCH2, EGLN3, PON2, SULT1C4, MASP1, TPCN1, YAP1, NKAIN3, LAMB2, DHTKD1, GAREM2, CYP2J2, RGS9, EVC2, TP53INP1
Column: 41398_2024_3139_MOESM2_ESM.xlsx-S6-Unnamed_14

Genes (97): MCRS1, PHC1, TENM4, NPIPA9, CBS, ZNF484, ARHGEF10L, IGFBP6, STMN4, INPP5E, ACSL3, SBF2, MTMR3, ANK2, ARHGAP31, BCAT2, DOCK9, PDLIM7, CLCN6, EIF4G1, GTF3C5, CFDP1, KHDRBS2, PRKACB, ZBTB4, KIAA1217, TPD52L1, ARHGEF9, COL25A1, PRKCA, KIF1A, GAS2L1, P4HB, NRXN3, CLTB, MAP4K4, ZMIZ1, TET1, GPM6B, CA11, PRICKLE2, NKTR, LIMK1, RBFOX2, UNC80, EPB41L3, GATD1, ITPKB, AZIN1, CNKSR2, NAP1L1, SPAG9, HUWE1, CLTA, PSMG4, PTPRS, RIMS2, DTX3, ZMPSTE24, SOHLH1, ACTR3B, ABI1, FAM149B1, CRYBB1, EDN3, ADCYAP1R1, UPP1, NUBP2, CPLX1, GSTT2, SPOCK2, MACF1, PLEKHA6, MAP1B, PAAF1, SPOCK3, TRMT2B, VOPP1, ANO4, SEMA4D, DERL2, OSBPL6, SPTB, TAF1, MBOAT7, REEP2, CSF2RA, NPIPA7, USP16, ALAS1, SORBS1, FTO, BIN1, MAP3K5, NAPRT, PQBP1, TOX4
Column: 41398_2024_3139_MOESM2_ESM.xlsx-S8-Unnamed_6

Genes (122): PIWIL1, SNAI3, SPTBN2, KISS1, NKD2, MAB21L3, EIF1AD, SECISBP2, TUFT1, ALOXE3, CIDEC, JOSD1, RAI2, GUCA1A, SH2D3C, ZNF318, ADCY9, RPP14, MAP1A, NPPC, PPFIA3, SIRT5, VPS53, KYAT3, ACAD8, RGSL1, KHDC3L, PRSS27, SLC7A8, CCNB2, MASTL, TSBP1, POF1B, ST8SIA5, FBXO41, SEC23IP, HTR2C, ADNP2, MYOZ3, FBXW5, CABLES2, CA11, ACTRT3, PPP1R15A, BTBD6, ICE1, ABCC12, USPL1, HSPH1, WNK2, MYH7, OCA2, SPDEF, ADAM19, ZBTB4, PLEKHN1, ZDHHC6, GRIN3A, CFAP119, TRPV6, RNASEH1, DAGLA, DNAJB1, UBC, C2CD4A, IGFBP6, CYP26B1, IQCB1, LGI2, ZFAND2A, MRPL10, CHST8, SHD, HUNK, LIMD2, GSTM4, PGBD1, MAT1A, DSC1, GGN, KCNAB1, EXTL1, PTGS2, SPEF1, KCNA5, TBC1D8, PRDM11, CFAP97D1, PROKR2, OR51B4, KAZALD1, AREG, SAMD14, IL1RAPL2, RDH12, HDGFL1, OSBPL10, PI4K2A, MAEL, RAB15, TBC1D3F, TRPV2, RHO, USP35, TMEM184A, ALOX15, NOBOX, HSPA6, RGS2, ENTREP2, MEAK7, LHFPL4, DAW1, CABCOCO1, TEX35, TMEM242, SPMAP2L, TLE5, CELSR3, MEFV, WNT2B, BRSK1
Column: 41398_2024_3139_MOESM2_ESM.xlsx-S11-Supplementary_Table_S11

Genes (125): DDIT4, GFAP, FCGR3A, CXCL2, FAM177B, C4B, PCK1, ATP8B4, KANK2, SERPINA5, EIF4EBP1, RRS1, TMEM156, TSPAN11, CYP21A2, PSMB8, SURF1, FERMT1, TUBB8, SLC14A1, PGBD2, IFITM1, MED18, PRF1, CBX2, UHRF1, RBPMS2, CHST3, NXNL1, RHD, CAVIN2, NBPF10, PARP10, FGL1, APOBEC3G, FCN2, STYX, DOCK2, LTBP1, PFKFB2, HLA-B, CCDC80, SLFN12, RAB13, DUSP1, HP, IGFBP7, RAPGEF3, ZNF181, GLI2, MCCD1, SMTN, SCIN, HIF3A, RGS1, OR7A5, TBX2, CCL19, DLL4, FMO2, ZNF45, CPB1, DLL3, SPRTN, MYOM1, VPS26C, LFNG, PLIN1, SPACDR, ROM1, RARG, PTPN7, RGL3, CAV1, ZNF527, SERTAD3, IGF2, GAB3, CD44, HBA2, HBB, HPR, ALAS2, SCRN2, B2M, APOBEC3F, TRMT13, TTC38, RASL12, PDZK1IP1, AQP1, KATNA1, TMEM150A, CLDN11, FADS2, ITGB4, POU3F2, OR1N1, BCL6B, CRNKL1, TEX14, ZNF616, ACP6, GPR84, GBP3, E2F2, ABHD14B, MS4A6A, ATP10B, TMEM79, CES1, PATL2, ABHD1, TNC, MAP7D3, USHBP1, TGFB1I1, PLAAT4, APOLD1, PLAC8, CENPVL3, SHISAL2A, MAP3K1, H4C13, DOCK8
Column: 41398_2024_3139_MOESM2_ESM.xlsx-S11-Unnamed_1

Genes (180): CTDSP1, E2F5, CARM1, RBPMS2, SLC12A4, CBY1, ADCY1, MYRIP, TEX14, SLC2A1, FYCO1, LTBP1, MECOM, PRSS27, IPO9, ERC2, ZBTB4, BTBD6, XXYLT1, CNP, FCGBP, RNF157, ACSS1, BMPER, LRCOL1, ADAD2, LRP6, SPTBN2, NOC3L, ASB18, TMEM150A, SNRPG, PIEZO2, TMEM116, SEMA6C, THBS2, USHBP1, CYP26B1, PIK3R2, RASA3, SLC16A11, LRP2, OCA2, DTHD1, DAAM2, TRMT13, TNFAIP3, LFNG, PROCA1, CCNJ, PLAC8, MARCO, ITGB4, SKP2, ADGRG6, DOK4, IGF2, COLEC11, CHST3, XKR8, PCDHGB3, EPHA2, TMEM151B, PIWIL1, MYOM1, DOCK2, VPS53, CAT, ORM2, DOCK1, PLEKHN1, CDC42EP1, C2CD4A, MOG, VWA1, UACA, CRLS1, SP110, CCNB2, TMEM140, SLC25A20, OPLAH, KCNH3, KRT7, DDR1, CHD5, CYP27A1, SLC7A8, SERPINB6, HLA-DOB, ZFAND2A, TMEM156, DHTKD1, STK24, ASPA, SPSB4, SIX5, NFKB2, EIF4EBP1, TMEM176B, MAP2, GUCA1A, LYPD6B, MAL, THBD, SOX13, WWTR1, GPR17, FBXO41, CD81, PLEKHG3, TMEM184A, GNA12, HECTD4, BSN, ZNF665, CARNS1, POLE, NUAK2, CP, C1orf198, LLGL1, FAM177B, FA2H, PRKCB, ERBB3, CHD3, SEZ6L2, PKDCC, CENPF, MVP, HIF3A, PTPN13, MYO7A, DLL1, CYP21A2, HDGFL1, SLC9A3, MAB21L3, TOB1, TCF20, BMP7, GTF2F2, SUSD2, C4B, PSMB8, ZNF45, KNOP1, PRR18, ZCCHC24, SLC35D2, SEZ6, NOS1AP, RDH12, SERPINA5, ADGRA1, OR7A5, HK2, ABHD14B, RELL2, STOX2, RASGEF1A, LOXL2, SCD, GGN, RGS9, ZNF530, GIGYF2, TBC1D2B, FLT1, WNT2B, IGFBP7, TNS1, ARHGEF40, MCMBP, RBL1, ADAM19, INPP5E, IQSEC1, DPYSL3
Column: 41398_2024_3139_MOESM2_ESM.xlsx-S12-Supplementary_Table_S12

Genes (346): PKIG, RFTN1, ZNF609, PKP4, GPR75-ASB3, BPIFC, BPIFA2, FBXO41, PTPA, C4BPB, CDH13, TCP11L2, AGO2, TGFB1, GRHL3, PPAN, LYRM9, FBXL20, GPR137B, MAPKAPK3, OTULIN, TCF7L2, OTUD7A, ARFGEF3, LFNG, PPIH, AP4M1, ATL2, ADARB2, GZF1, COQ8A, TAF3, USP10, DERL2, PCDH8, MRPL54, FAM184B, GALNT10, CTNND2, HDAC3, THAP4, CD55, AACS, SLIT1, TIAM1, NDUFA7, LNX1, POU4F3, TNFSF13, IRAG1, LAMTOR1, ARHGAP25, COL24A1, NTRK1, NFIX, PRDM16, POLD3, TLL2, ADAM19, WNT3, ODAD4, PALLD, MRPL22, RELL2, EXOC4, C1GALT1, CD247, ADAMTS6, MAPK6, ANKRD12, KDM5A, ROR1, KRT2, EXOG, MAST3, ACOT7, KTN1, COL9A3, DNASE1L2, TNS1, PRORP, ADAMTSL2, GABBR2, PHF10, P2RX2, DNAJC9, ZNF423, ZBTB22, TMEM234, TOP3A, HOXD11, BACH2, SART3, GABRR2, FMO3, PAPPA2, MCM7, CYRIA, TRAM2, ZBTB4, ANKRD13C, CTDSP1, SAP30BP, CCT2, NRGN, CPSF1, DHX36, KCNIP3, FIBCD1, NOD2, IGHMBP2, FOXN1, PDE4B, GSG1L, MAGI2, TLN2, PTPRN2, MAP3K10, GALNT11, MYL2, NADSYN1, SPA17, SPG11, MTA1, NR2F1, SHMT1, MAP2, FOXP2, TESK1, MICAL2, MT1F, ZNF785, THBD, VWA2, FAM222A, ATP5PB, UCP3, CACNB1, ARHGAP39, SNURF, CD248, GNG7, INSRR, ATXN1, PDE4D, DHCR24, HORMAD2, THPO, GTPBP1, UBAC1, DGLUCY, MRPL53, CLDN10, TANK, PSMD12, DAB1, GALNT9, TMEM156, TUT4, DIP2C, WDR77, POLR2A, SLCO3A1, CHRD, IL12RB1, ASS1, IRAK2, MAPRE3, ECM2, TESPA1, FZD4, PLB1, KCNH3, KRT6C, TCERG1L, LEPR, MCM10, TSTD1, KHDRBS3, SNRPN, EIF3I, CCNE1, ZNF765, CFD, STK24, AJAP1, MICOS10-NBL1, THSD4, PTN, SINHCAF, CLIP2, MAP3K7CL, MECOM, MYH13, PRKCZ, SH3BP1, PPP2R2C, TRHR, GRIK4, TRPV4, NPFFR2, GMDS, GPR68, RPTOR, ABCC1, PTPRZ1, BRMS1, ATF4, KCNN2, SIAE, MICOS10, CCDC142, MRPS12, LACTBL1, KDM4C, TTC21A, ZNF383, AOX1, PLEKHO1, KLF13, MAB21L3, DOK7, LASP1, EVA1A, ATF6, LRRC2, CLUL1, ZNF134, COPS7A, CYP21A2, TPST2, UMODL1, XPO6, EXD2, ITGA8, UTRN, HPS6, SH2D5, CGAS, NFATC1, LRRK1, CRAT, CCN1, PUSL1, KCNQ1, SEC24C, SRCIN1, MSH3, KLHL7, IL4R, DRC5, ZDHHC14, SENP3, KCTD12, DYRK2, LRTOMT, CNP, ECHDC2, JAK1, VOPP1, NALF1, PKD2, RBFOX1, ERLEC1, SETX, COL6A3, MIS12, CMTM7, POLL, SCT, VWA1, RORA, MRAS, FER1L6, SDK1, CENPP, FSIP2, ZFYVE27, TPCN2, SERPINB6, RPS28, SP2, CCSER1, KCNMA1, CDC42EP5, USF2, CAMKK1, MATR3, TENM4, CRYL1, TRPC1, RTP5, GUCY2D, CASQ1, HSF1, TTC7B, ALPI, DHX35, SLC9A3, NIN, XRCC6, ORC4, ZDHHC20, PLAC8, CHP2, WNT7B, CCDC174, LPAR2, MFNG, GALNT17, AHSG, DIP2A, TEC, HTT, SLF2, CYC1, PLCH2, ZNF761, SYNJ2, AP3D1, CDKL2, CDH24, APBA3, UNC13A, TNFSF12-TNFSF13, PPAN-P2RY11, GXYLT1, SLC25A26, RASSF5, RSPO3, RPS6KA4, DRC8, PHC2, PMP22, PRKAR1B, CBY1, POFUT4, MYO16, DESI1, SMCR8, TMEM154, PPP2R3C, TRANK1, SETD7, ZMYND8, MMP24
Column: 41398_2024_3139_MOESM2_ESM.xlsx-S16-Supplementary_Table_S16

Paper: PMC11464785 (part 1 of 2)
